Source: Rummagene, which extracts columns of genes from supplementary tables. Genes are given as human symbols even where the study used another organism, and not in the table's order.

Genes (7): BRIP1, ELOVL7, ITPKB, KPNA1, LCORL, RIMS1, TMEM175
Column: Table_2.DOCX-0-Nearest_Gene
Caption: Bonferonni correction if this measure of disease duration is not included as a covariate (**Supplementary Tables 4**)  Click here for additional data file

Genes (5): GPR19, NUCKS1, PARD3, RIMS1, SCAF11
Column: Table_2.DOCX-1-Nearest_Gene
Caption: Bonferonni correction if this measure of disease duration is not included as a covariate (**Supplementary Tables 4**)  Click here for additional data file

Genes (12): APOE, BIN3, BRIP1, CRHR1, CTSB, KPNA1, LCORL, NOTCH4, RIMS1, SLC44A1, TMEM175, WNT3
Column: fneur-12-662278.nxml--Nearest_gene
Caption: features. Significant findings from these gene-level association tests in our cohorts are presented in **Table 3**  Significant associations in gene-based sequence kernel association tests*LRRK2FAM171A1NUCKS1TMEM163TOX3 SULT1C2NUCKS1 NUCKS1TRIM40FAM184ASNCA FAM184AHLA-DQB1SCAF11CHD9FAM49BGPNMBGPNMB GPNMB MCCC1 THSD4ITGA8SNCAPET117STBD1 STBD1CATSPER3SQRDL RIMS1STK39SLC44A1ASXL3 LAMB2ASXL3 SLC44A1GAKBIN3VAMP4

Genes (20): BIN3, CATSPER3, CHD9, CYRIB, FAM171A1, FAM184A, GAK, GPNMB, HLA-DQB1, ITGA8, LRRK2, NUCKS1, PET117, SCAF11, SLC44A1, SNCA, STK39, TMEM163, TRIM40, VAMP4
Column: fneur-12-662278.nxml--Gene

Genes (90): APOE, AQP10, ASH1L, ASXL3, BCKDK, BIN3, BRIP1, BST1, BTNL2, C5orf24, CAB39L, CAMK2D, CCDC62, CCNY, CD19, CHD9, CHRNB1, CLCN3, CRLS1, CTSB, CYRIB, DENND2B, DLG2, DNAH17, ELOVL7, FAM47E, FBRSL1, FYN, GAK, GALC, GBA1, GBF1, GCH1, GPNMB, GPR19, GPR65, GUCY1A1, HIP1R, HLA-DQB1, HLA-DRB1, IGSF9B, INPP5F, IP6K2, ITGA8, ITPKB, KANSL1, KCNIP3, KLHL29, KPNA1, LCORL, LINC02210-CRHR1, LRRK2, MAP3K14, MAP4K4, MBNL2, MCCC1, MED12L, MEX3C, MR1, NDUFAF2, NOTCH4, NR1D2, NUCKS1, PAM, RAB29, RETREG3, RIMS1, RIT2, RNF141, RPS6KL1, RSPH6A, SATB1, SCAF11, SCARB2, SCN2A, SEC23IP, SETD1A, SH3GL2, SIPA1L2, SLC44A1, SLCO1B3, SNCA, SNX13, SPTSSB, SYMPK, TMEM163, TMEM175, TRIM10, TRIM40, UBAP2
Column: Table_1.XLSX-Supplemental_Table_2-Nearest_Gene_s
Caption: comorbidities including diabetes, cardiovascular disease, migraine, schizophrenia, anxiety, depression, peripheral neuropathy and sleep apnea. **Supplementary Table 1**  Click here for additional data file

Genes (105): AACS, ADAMTS16, ADRA2A, ANO2, APOE, ASH1L, ASXL3, ATP13A2, BAG3, BIN3, BST1, CAB39L, CAMK2D, CATSPER3, CHD9, CLCN3, COQ7, CRHR1, CRISPLD1, CRLS1, CTSB, CYRIB, DCTN1, DENND2B, DLG2, DNAH17, DNAJC6, DYRK1A, ELOVL7, FAM171A1, FAM184A, FAM47E, FBRSL1, FBXO7, FYN, GAK, GALC, GBA1, GBF1, GCH1, GPNMB, HIP1R, HLA-DRB5, IGSF9B, INPP5F, IP6K2, ITGA8, ITPKB, KCNIP3, KCNS3, KLHL29, KPNA1, LAMB2, LCORL, LRRK2, MAP4K4, MAPT, MBNL2, MCCC1, MCTP2, MED12L, MED13, MIPOL1, NFKB2, NOD2, NR1D2, NTRK2, NUCKS1, PAM, PARD3, PARK7, PINK1, PLA2G6, PMVK, PTPRD, RIMS1, RIT2, RNF141, RPS6KL1, SATB1, SCAF11, SCARB2, SETD1A, SH3GL2, SIPA1L2, SLC44A1, SNCA, SNX13, SPPL2B, SQOR, STBD1, STK39, SULT1C2, SYNJ1, SYT17, THSD4, TMEM163, TMEM175, TOX3, UBAP2, UBTF, VAMP4, VPS13C, VPS35, WNT3
Column: Table_1.XLSX-Supplemental_Table_3-Gene

Paper: PMC8079937
